Paper: PMC11470540
Gene lists read by software from the paper's tables and supplementary files (Rummagene). Names were converted to human gene symbols, whatever the organism studied; row order is not kept.

Column: 40478_2024_1861_MOESM1_ESM.xlsx-Table_S3-Annotation
Genes (183): L1CAM, ICAM5, SPARC, VMO1, SEZ6L, IGF1R, ICOSLG, FADD, TBL1X, FCRLB, MIA, ELOA, S100A4, TLR3, LOC102723996, PTP4A1, GALNT7, RFNG, FURIN, RET, AIMP1, WFDC2, CCN1, SEPTIN9, TFPI2, GOPC, VPS37A, GPC1, KDR, GAMT, CPE, CEACAM5, HSPB6, ADAMTS15, ABL1, LGALS1, KITLG, AREG, FLT4, KLK8, LYPD3, USO1, CGB8, CXCL13, MUC16, ERBB3, PCDH1, FUS, TXLNA, CD27, TPMT, PSPN, CGB5, SMAD5, CRNN, TPT1, TGFA, FOLR3, NAMPT, SFTPA1, CTSV, NECTIN4, GZMH, CNPY2, LSP1, ERBB4, CBLN4, JCHAIN, SCAMP3, CA9, LACTB2, CALCOCO1, IL6, CXCL14, INPP1, GGA1, BRK1, HLA-E, VEGFA, CCT5, CLIP2, KLK14, KLK11, PSMD9, MDK, NT5E, TNFSF13, TGFBR2, CD70, ALPP, GPA33, CD300E, GZMB, CPVL, AKR1B1, AFP, IL17F, ERBB2, UBAC1, TXNDC15, SCGN, ACAA1, NCS1, SDC1, CD160, CD48, TNFSF10, MLN, LAP3, PTPRM, FOLR1, DLL1, XPNPEP2, LY9, VIM, EGF, CCN4, S100A16, MSLN, CASP2, NT5C3A, DRG2, CD207, HBQ1, MANSC1, C1QA, RSPO3, CDHR2, ARHGAP25, TNFRSF19, PODXL, FLT1, ITGAV, FGFBP1, VPS53, CDKN1A, ERP44, CDC27, ATP6V1D, S100A11, RAB6A, RP2, ESM1, LYN, FOXO3, DCTPP1, EPHA2, NELL1, ICAM4, TNFAIP8, TNFRSF6B, IL1B, WIF1, CXCL17, HMBS, HGF, VWA1, AIF1, CEACAM1, SCG2, MYO9B, GPNMB, ADAM8, VAT1, ITGB5, PPY, CD22, SPINK4, TNFRSF4, IFNGR2, NPY, ANXA1, METAP2, YTHDF3, GFER, CGB3, ACTN4, KLK4, FASLG, KLK13, IFNGR1, FLT3, SCLY

Column: 40478_2024_1861_MOESM1_ESM.xlsx-Table_S9-name; 40478_2024_1861_MOESM1_ESM.xlsx-Table_S9-gene
Genes (177): PODXL, ICAM5, TXNDC15, CASP2, CNPY2, PPY, GOPC, MLN, LY9, FOXO3, WIF1, GGA1, VEGFA, SFTPA1, GZMB, LACTB2, NT5C3A, CCT5, TNFRSF19, VMO1, CXCL14, CXCL13, SPINK4, ADAMTS15, INPP1, MDK, CPE, KLK11, MIA, TLR3, CD27, CD160, FGFBP1, EGF, SMAD5, AFP, TXLNA, KDR, BRK1, ERBB3, AREG, FADD, ESM1, SEPTIN9, XPNPEP2, ICAM4, CEACAM5, CD22, CLIP2, USO1, GZMH, S100A4, C1QA, LOC102723996, VAT1, CTSV, ARHGAP25, SEZ6L, ACTN4, IGF1R, ITGAV, FURIN, LSP1, SDC1, CA9, ERP44, FUS, VWA1, DRG2, CD300E, CDC27, AKR1B1, GFER, ABL1, SCAMP3, FOLR1, TNFAIP8, SCGN, NT5E, TNFSF10, GPC1, KLK14, TGFA, ACAA1, NAMPT, GPNMB, ICOSLG, S100A16, CCN1, HLA-E, L1CAM, ANXA1, METAP2, FLT4, IFNGR2, LGALS1, NELL1, FLT3, PSMD9, CCN4, CD70, DCTPP1, WFDC2, VPS53, IL17F, GAMT, ERBB2, CGB8, TPT1, CBLN4, CPVL, HBQ1, LYN, IL6, NPY, ATP6V1D, ALPP, SPARC, CD48, HSPB6, SCG2, EPHA2, RAB6A, AIF1, HMBS, MSLN, VPS37A, PTP4A1, CALCOCO1, RFNG, TBL1X, TNFRSF4, LAP3, FASLG, RET, S100A11, CD207, PSPN, TNFRSF6B, KLK8, VIM, IFNGR1, MYO9B, YTHDF3, LYPD3, MANSC1, MUC16, ELOA, CGB3, KLK4, ITGB5, NCS1, CDHR2, CEACAM1, KITLG, UBAC1, FOLR3, TFPI2, DLL1, PTPRM, PCDH1, GALNT7, TGFBR2, RP2, CRNN, ERBB4, GPA33, JCHAIN, CGB5, NECTIN4, FLT1, ADAM8, SCLY, IL1B, AIMP1, TPMT, HGF

Column: 40478_2024_1861_MOESM1_ESM.xlsx-Table_S9-variable
Genes (169): KLK4, CXCL14, TPMT, RAB6A, SPARC, NECTIN4, NCS1, CD70, C9, AIMP1, DLL1, CGB3, FADD, GGA1, SCAMP3, C12orf57, TLR3, CD207, RET, HGF, CA9, GFER, HLA-E, FOLR1, CD27, TNFRSF6B, RP2, ABL1, CEACAM5, CD48, GZMH, NAMPT, CPE, UBAC1, S100A11, SCLY, HBQ1, WFDC2, FGFBP1, TNFRSF19, IFNGR2, C2, GOPC, VAT1, LAP3, CD160, KITLG, GZMB, WIF1, ERP44, CLIP2, VMO1, SCG2, C3, ICAM5, CPVL, LYN, CRNN, VPS37A, SCGN, SPINK4, TGFBR2, NPY, KLK11, SEZ6L, GAMT, PCDH1, ANXA1, FLT1, FLT3, ICOSLG, C5, CNPY2, AKR1B1, YTHDF3, BBS9, ERBB2, MSLN, NELL1, FOLR3, GPC1, GPA33, HSPB6, LYPD3, MYO9B, CBLN4, AREG, FLT4, ITGAV, JCHAIN, ARHGAP25, DRG2, SDC1, PSPN, L1CAM, CDHR2, TPT1, FASLG, BRK1, ATP6V1D, AFP, LSP1, CTSV, VWA1, ERBB4, CD300E, CDC27, AIF1, ACAA1, ACTN4, SEPTIN9, ESM1, IFNGR1, EPHA2, GALNT7, CD22, MLN, ERBB3, XPNPEP2, IGF1R, CCT5, LY9, MIA, EGF, GPNMB, TNFAIP8, CASP2, LACTB2, FURIN, ELOA, TXLNA, TXNDC15, VPS53, ICAM4, ITGB5, USO1, C1QA, S100A4, IL17F, PPY, S100A16, C4A, TBL1X, VEGFA, DCTPP1, TNFRSF4, VIM, FOXO3, RFNG, TFPI2, CXCL13, NT5C3A, PTPRM, HMBS, PODXL, ALPP, FUS, IL6, CALCOCO1, TGFA, CEACAM1, SFTPA1, PTP4A1, CCN1, IL1B, TNFSF10, INPP1, PSMD9, MANSC1

Column: 40478_2024_1861_MOESM1_ESM.xlsx-Table_S9-ensg_id
Genes (173): PSMD9, FLT1, NELL1, WFDC2, YTHDF3, TPT1, NAMPT, VPS37A, VIM, MANSC1, TNFSF10, FGFBP1, ABL1, GGA1, FLT3, SDC1, KDR, HLA-E, CD300E, GPNMB, GOPC, AKR1B1, LYPD3, MYO9B, CALCOCO1, TGFA, CD160, PTPRM, TXLNA, ITGB5, GPC1, HMBS, KITLG, ATP6V1D, SPARC, LY9, NCS1, IGF1R, CBLN4, SMAD5, VMO1, ERP44, CDC27, IL6, LAP3, FUS, KLK14, CTSV, AIF1, CD22, VAT1, ERBB2, SCG2, NPY, CEACAM1, SFTPA1, TNFRSF19, KLK4, USO1, SCGN, LACTB2, GZMH, HGF, ARHGAP25, SCAMP3, LGALS1, ICOSLG, DLL1, FOLR3, AIMP1, CXCL13, PPY, EPHA2, CGB8, INPP1, CNPY2, TLR3, TNFRSF4, MLN, ICAM5, CGB3, XPNPEP2, S100A16, GPA33, S100A4, HSPB6, METAP2, TBL1X, CASP2, PTP4A1, IFNGR1, CD27, CDHR2, TNFRSF6B, MDK, NT5E, JCHAIN, ERBB4, MUC16, KLK8, FADD, UBAC1, PODXL, FOXO3, NECTIN4, IFNGR2, CEACAM5, VEGFA, AFP, PCDH1, ACAA1, LYN, MIA, MSLN, CD70, BRK1, GZMB, CCT5, CGB5, FURIN, EGF, KLK11, ADAM8, LSP1, ACTN4, ADAMTS15, TNFAIP8, ITGAV, GAMT, VPS53, FASLG, IL1B, FOLR1, RET, HBQ1, CA9, RFNG, CPVL, NT5C3A, TGFBR2, FLT4, DCTPP1, C1QA, CLIP2, RP2, CD207, CD48, TXNDC15, ICAM4, CPE, IL17F, ELOA, ESM1, SCLY, ALPP, DRG2, GFER, GALNT7, WIF1, TPMT, L1CAM, ERBB3, S100A11, SPINK4, SEZ6L, AREG, TFPI2, RAB6A, ANXA1, CXCL14, PSPN, VWA1, CRNN
